Gene lists read by software from the paper's tables and supplementary files (Rummagene). Names were converted to human gene symbols, whatever the organism studied; row order is not kept.

Genes (19): DGKA, GRK3, IPMK, MSL2, NUDT9, PARP1, PCK1, PCYT2, RAD50, RPL10, RPL7A, SCARF1, SNRPD3, STARD10, TOB1, TRIB3, VDAC1, VGLL2, ZNF200
Column: fphar-15-1398231.nxml-TABLE_9-Gene_2

Paper: PMC11148462
